Paper: PMC1796609
Gene lists read by software from the paper's tables and supplementary files (Rummagene). Names were converted to human gene symbols, whatever the organism studied; row order is not kept.

Column: 1471-2148-7-S1-S15-S1.xls-supplementary_data-Unnamed_5
Caption: human TG-variant CREs that were canonical CREs in at least one other species (See **Additional File 1**)  Additional file 1CREs that are canonical in human and TG-variant in mouse rat or dog and vice-versa. This excel file contains details on the CREs that were canonical in human and TG-variant in mouse, rat, or dog and vice-versa. The table includes: the genomic location and strand (+/-) of the human TSS-SR in which the CRE was found; the position (bp) of the CRE relative to the TSS; the accession number, Entrez Gene id, symbol and name of the gene associated with the TSS-SR; the genomic location of the CRE in human, and the orthologs in mouse, rat and dog; the sequence (with respect to the TSS-SR strand) of the human CRE and the orthologous motifs in mouse, rat and dog; a summary of the CRE type in each species (Canonical, TG-variant, CA-variant, Half-site, TA-motif or none); the CpG island status of the human CRE (Yes : in a CpG island, No : not in a CpG island)  Click here for file
Genes (145): A4GALT, ABLIM2, ABTB1, ACTR1B, AFAP1, ALPK1, APTX, ATG9B, AZIN1, BEND6, BYSL, C11orf24, C7orf25, CALCA, CARTPT, CCDC86, CCIN, CCL4, CGA, CH25H, CIMAP1C, CKB, CNNM4, COQ7, CREM, CS, DNAI3, DNAJB8, DOK1, DSTYK, ELP5, ESS2, FBXO34, FFAR3, FKBP3, FKBPL, FTO, FXYD5, GABARAPL1, GAPDHS, GARIN3, GARIN6, GRID1, GTF2F1, HES4, HOXC4, IFT27, IL10RA, IL21R, IZUMO2, KCND1, KCNK7, KCNN3, KDM4D, KIF18A, KIF1A, KLHL8, LAPTM4B, LARS1, LMBRD1, LRRC57, LTN1, LYZL6, MAP1LC3A, MAP9, MAS1, MB, MRPL4, MTFR2, MXD1, NDC80, NSUN4, NUDT18, OPA3, OSGEPL1, OSM, OXSR1, PADI1, PAK1, PAK1IP1, PAPPA, PCNP, PLAT, PLEKHA1, PLEKHH3, POGK, PPM1D, PPP2CA, PPP2R2C, PRICKLE2, PRX, PSMD3, PTK2, PTPN11, RAB11B, RAD23A, RBM3, RHOJ, RIC1, RNF20, RUNX3, SCN1B, SELENOP, SMARCD2, SNX16, SPAG6, SPATA6, SRSF6, STAU1, STX5, SYNGR1, TAF11, TASP1, TBC1D7, TBCC, TCIM, TGIF2LX, TGIF2LY, TMC7, TMEM68, TMSB4X, TMSB4Y, TP53INP1, TP53TG5, TRAF4, TRIM47, TRMO, TRMT5, TSPYL4, TTC1, UBAP1, UBC, UBE2H, UBQLN3, USH1C, USP53, VPS37B, VRK3, WDR44, YIF1B, ZC3H4, ZFP36L1, ZNF683, ZNG1A, ZNG1B
